Paper: PMC11993230
Source: Rummagene, which extracts columns of genes from supplementary tables. Genes are given as human symbols even where the study used another organism, and not in the table's order.

Column: mmc1.pdf-1-PEG10
Genes (34): C1S F5 OLFML2B ZNF503 LRP2 ZEB2 PCDH7 KANK2 SPARC CCND2 DACH1 WT1 JUND FOXC1 CITED2 CLIC5 PEG10 SNCA MYH14 GATA2 CPVL HTRA1 CDH11 ERP27 SLC40A1 BMP7 ISG15 DPYSL3 MGP NREP BASP1 DUT IGFBP1 CLSTN2

Column: mmc1.pdf-1-3
Genes (13): TBR1 IRF8 ELK3 SP7 KLF9 ERG SOX1 MYB PAX8 SP1 FEV LHX6 ZIC3

Column: mmc1.pdf-1-KLF2
Genes (37): BRWD1 EMP2 BHLHE41 TFPI2 EPCAM H2BC6 RALGPS2 ITPKC UBL3 DHCR24 SOX9 LTB HS3ST1 ZFP36L2 SLC31A2 CPVL MYH14 PPP1R15A PEG10 ARRDC4 PHLDA2 CLIP1 MIDN LAMC2 MUC20 ABCG1 DACH1 ARHGAP32 B3GNT5 FOSB OSBPL8 WT1 PRSS8 PELI1 USP53 PCDH7 SLC44A2

Column: mmc1.pdf-1-KLF4
Genes (16): KLF16 NFIC KLF10 KLF8 IRF8 MYB NFKB1 TEAD1 ZIC3 VSX1 KLF6 SOX5 NFIX KLF9 KLF4 SOX17

Column: mmc1.pdf-2-IKZF3
Genes (30): GPC4 F2R ARHGAP29 TPM4 THY1 COL8A1 FOXC1 TPX2 PCDH7 TCEAL2 TSPAN5 LMO4 RAB31 CPVL ITIH5 RERG IKZF3 SPOCK2 SPARC RFLNB ZEB2 VCAM1 GPX3 DACH1 JUND CCND2 TNFSF13B CYP3A5 NFIC CYP1B1

Column: mmc1.pdf-2-1
Genes (14): KLF1 KLF6 ERG ELF2 FOS IRF8 LHX8 PAX8 SOX4 ZIC3 LHX6 LHX3 VSX1 SOX5

Column: mmc1.pdf-2-PMAIP1
Genes (33): PCBP1 SLC22A6 CCL17 ID3 LRP2 SLFN5 COL1A2 FOS ARHGAP8 MXD1 SPINK1 UBE2S IGFBP7 SCCPDH CXADR NAGK C2 TIPARP FOSL1 DHX32 CYRIA MB NFKBIA PAWR AFDN ATP2B1 SLC2A1 NLRP7 SGPP2 NET1 TEX11 LMTK2 TLR2

Column: mmc1.pdf-2-NFIX
Genes (12): IRF8 ELF1 KLF10 ZIC3 TEAD2 KLF4 NFIX KLF16 KLF15 ELF3 NFKB1 PAX8

Column: mmc1.pdf-3-CRISPLD2
Genes (35): ITGB2 ZEB2 GAS1 COL4A1 ADAMTS5 TST IL18 WFDC2 IFI6 NID2 GBP1 MEF2C THY1 PLOD2 AXL CHI3L1 BCAM EHD3 IFI44L DAB2 ANTXR2 CPVL TIMP3 HDGF TMOD1 IGFBP7 HOOK3 PALLD ARHGAP28 SH3BP5 LRP1 SLC25A25 RASSF4 TNC DACH1

Column: mmc1.pdf-3-1
Genes (9): NFIC KLF9 SOX6 KLF1 ZIC3 ELF3 NFIB IRF4 IRF8

Column: mmc1.pdf-3-FCHO2
Genes (31): CLEC2B SLC22A12 SLC27A6 CAV1 CDK1 HMGB2 BASP1 CARHSP1 LMO7 IMPA2 FAM111B MKI67 CEP55 HAVCR1 PMP22 IFIT2 CCL2 HMMR SLC22A8 MAP3K4 VEGFA RERG VNN2 TOP2A COL1A1 MCL1 SLC7A8 IL6R PTMS DACH1 CEBPD

Column: mmc1.pdf-3-IRF8
Genes (14): PAX8 LHX8 KLF10 NFIC GCM1 KLF16 ELF3 LHX3 NFKB1 ZIC3 TEAD1 ISX KLF4 IRF8

Column: mmc1.pdf-4-ZNRF1
Genes (34): LMO4 CALD1 IGFBP1 UGT2B7 STAT1 SFRP2 MYADM MXRA8 TPM4 PIK3AP1 PRDM2 ARMH4 IFI44 RAI14 CPVL CREB5 ST6GAL1 IL17RB FN1 ITGB3 OLFML2A UBE2M JUND GALNT1 PLXDC2 HRH1 AK4 CRYAB SDC3 MYH14 RPS4Y1 MYL9 SOX9 MAF

Column: mmc1.pdf-4-PAX8
Genes (12): LHX3 NFIC KLF8 PAX8 ZIC3 SOAT1 IRF8 KLF3 E2F1 KLF1 NFIX LHX4

Column: mmc1.pdf-4-ADM
Genes (33): PLAU GLYATL1 ATF3 SVIL GLUL DNAJB1 MYH9 RALA LRATD1 CIRSR GSTA1 COL1A1 MTSS1 BCL3 BASP1 SEMA3C GMDS VASN GJB2 BST2 CPVL KLF6 KIAA1217 FHL2 SLC25A37 SGK1 LIF CD70 EPS8L2 PPFIBP1 HPD NEDD9 HK2

Column: mmc1.pdf-4-KLF4
Genes (13): KLF16 KLF9 NFKB1 PAX8 ELF1 KLF4 NFIC TEAD1 VSX1 IRF8 NFIX KLF10 ZIC3

Column: mmc1.pdf-5-SRPX2
Genes (16): SLC39A8 ZEB2 IL17C SLC12A1 ALDOC TREM1 AGR2 CDH20 ELAPOR1 ALDH6A1 DOCK10 LYPD3 COL8A1 B3GALT5 PLCB4 TNFRSF1B

Column: mmc1.pdf-5-FBXL14
Genes (17): HSPA1B PIM1 TGFB3 KAZN TGFBI ETS1 HRK NRG3 LRP1 RHOB ANLN NABP1 ADAMTS9 RYBP BASP1 PDP1 DUSP5

Column: mmc1.pdf-5-KLF16
Genes (10): NFIC LHX3 KLF10 KLF6 IRF8 NFKB1 KLF4 ELF1 KLF16 TEAD1
